Paper: PMC3112142
Gene lists read by software from the paper's tables and supplementary files (Rummagene). Names were converted to human gene symbols, whatever the organism studied; row order is not kept.

Column: pone.0018158.s001.xls-Selection_Criteria-Gene; pone.0018158.s001.xls-Selection_Criteria-Gene-Symbol
Caption: to the 132 target genes and 4879 that mapped to the remaining 1030 genes. **Table S1**  Complete list of the glioblastoma associated genes incuding selection criteria and summary of the detected SNPs in all four samples. (XLS)  Click here for additional data file
Genes (127): HOXD11, CIAO3, HYAL3, CDK6, PDAP1, RGS19, RNF187, STIP1, HOXA9, NIT2, DST, ADD2, CENPB, CCN2, DTX3, LLGL1, HOXA11, RPL5, RPL6, ALDOA, DCTN2, MARCHF9, BDNF, IGFBP6, GRIPAP1, HNRNPDL, LANCL2, EEF1B2, NKTR, APBB1, DCAF6, SOAT2, SNRPC, CYC1, SEC61G, MSH2, NUMA1, GFAP, TXNDC16, SWAP70, DDIT3, MAP1LC3A, SAXO6, CSAD, SNCAIP, RPS8, NES, RPL29, ZNF324, IFNG, ALPL, GPD1, MDM2, ACO2, XRCC3, SART1, ASAP1, ATXN7L3, SOX9, BCAN, ENO1, CYP27B1, RTN4, PIBF1, SMUG1, PKM, AVIL, CCNL2, ROBO2, MSH3, AGAP2, RBM6, NF2, PTN, TSPAN31, FGFR1, TTC3, ZNF594, DNAH1, NHEJ1, EIF1, YEATS4, PHF20, RPS13, ATM, OLIG2, HOXC5, CTDSP2, GPI, PDGFRB, RPS2, NIN, KCNMB4, MIA2, OGA, PRG2, RARG, IDH1, NOTCH1, ATP23, YBX1, DCX, RPL23A, DLD, CD320, SOX2, B4GALNT1, PROM1, BMI1, IL6, ING4, PHF3, KIF5A, HOXD13, VIM, DYRK2, ELAVL3, ITGB7, TTC5, SORBS2, GLI1, PARP1, HOXA13, HOXC4, KIF5B, TSFM, CIAPIN1

Column: pone.0018158.s001.xls-Patient_A_Leuko-Gene
Genes (583): MUC7, ASPSCR1, PARP1, ZNF561, MRRF, ZNF625, ROBO2, PFKFB3, NKTR, TSFM, ITK, ANKLE2, ARID1B, SH3RF2, FGF12, CPNE7, UBAC1, STKLD1, ZNF34, SCARA3, CDC25C, GLI1, TCEA3, MAML3, CACNG1, CREB3L3, DOCK7, ANAPC7, CDH5, IGF2BP1, CAMK2B, MSH2, SCN8A, SLC18A1, UBXN4, CABP5, TMEM63A, CSF2RA, KRT35, RBM6, RTEL1, SMUG1, SYNGAP1, AMOT, ANKS1B, DNMBP, SATB2, NIN, JKAMP, MAMLD1, RNF213, OFD1, MPDZ, CHD7, CHID1, LLGL2, CIAO3, ANTXRL, ATP23, CDS1, ZNF568, BMP1, UCHL5, COL18A1, RIPOR3, TMEM208, TBCD, MUC6, ZNF79, LTA4H, TOX3, GET4, STAB2, CYP4F11, NRG2, COL6A3, POLR3E, NUP188, SIRPA, SAXO6, LRP1, FXR2, MUC3B, ZNF471, PLA2R1, EEF1B2, MUC5AC, PTPRN2, ASGR2, TTLL2, BAD, CDNF, MYH11, ATM, TTC3, IVL, PDE11A, MARCHF9, POU6F2, RBM20, PCSK5, NOTCH1, SIN3B, SH3BP2, GAPVD1, CST9, SLC22A11, TG, SOAT2, ING1, CLEC4F, CC2D1B, ZNF462, AGFG2, KRTAP5-11, KCNQ2, FRYL, ARHGEF18, SLC5A6, ZNF430, CDR2L, TDRD12, PIBF1, RAPGEF2, KANK4, ADAP1, ENO1, ZNF502, PDAP1, SLC6A3, PYCR3, OTOF, SELPLG, SH3TC2, NIT2, IL10RB, ADAMTSL4, BPIFC, FAM199X, HOXD13, CD4, GNA15, GPD1, PDPK1, SNCAIP, WDR27, GLYCTK, CRMP1, DISC1, GON4L, ZKSCAN1, ALLC, PCNT, IFT122, DNAH1, PPIL3, BAIAP3, ANKRD11, SULT2A1, COL22A1, MYBPC3, CALB2, KCNQ4, ARHGAP8, ZNG1A, CDK6, PRIM2, DST, XRCC3, MROH8, ATP11A, STK32C, ITIH2, TP53BP1, ZYG11B, CCL17, GNG4, RPS2, MAPK12, NEDD4, ZNF554, MAPK15, DIPK1A, CCDC174, ITGA8, POLG, RGS12, EMC3, NES, PLCXD1, THOP1, EXOC3L4, SRP14, ATP12A, SMOC2, CAPG, FZR1, KNDC1, KIF5B, IQGAP3, WDR37, CDK5RAP1, DYNC2H1, SRRM4, BCAR1, TTC5, MGST2, MED15, UMODL1, ING4, LPA, TEP1, IDH1, KRTAP5-4, F5, NUDT9, CPAMD8, UNC93A, ARFGEF2, MCMBP, SNX8, F7, EBF2, UBTF, MSH3, ELMO1, ZNF469, RHPN1, YEATS4, NFASC, NRN1, NDC1, KLK6, MASTL, NBPF14, COL6A1, B4GALNT1, CARD11, EP400, DLEC1, MYH14, CD79A, DCAF12, HMCN2, GRIPAP1, ECT2, COL5A1, PAPOLG, SYDE1, KCP, RTN4, LANCL2, EFR3B, APBB1, STIP1, TSPAN31, CTAGE1, PBX4, ADGRA1, CUX2, UBAP2L, DNMT1, NIFK, PLET1, RPL6, CYP4Z1, OTOG, LRRC37B, OSGIN1, ARHGEF11, CIZ1, MAP1LC3A, USP42, SCNN1D, TTYH3, MFN2, ZFHX2, SLC39A11, LRCH1, PDE6B, BCAN, LAMA2, AVIL, PIGR, CDC27, GOLGA6B, GFAP, VIM, FAM194C, ADGRV1, FOXD4, CIAO1, RPS13, FKBP6, SI, PHGDH, NUDT15, ZNF506, FYCO1, SCAF4, GLDC, SPI1, PLXNB1, ACAA1, CD320, HIP1, FGFR4, UBE2G2, NBPF10, DCTN2, INSR, RARG, CYC1, PDGFRB, NAPA, HOXA11, GRTP1, CFAP58, SLA2, ZNF177, DOCK11, ZNF496, KIF13A, VAT1, PKM, ZZEF1, PRKG2, CAPN10, RBAK, ITGAE, DSC2, PDE9A, GAK, CYP4F12, PRG4, PHF20, SLIT1, ZFR2, KDELR1, GPI, ZFAT, LCN6, RPL5, ADGRE1, ZAN, TFRC, KRTAP5-7, DCBLD1, DIP2C, BTNL9, UBA3, TMOD4, ZNF12, ZNF546, ARMC3, CTDSP2, ZNF324, NBPF11, NOP56, NCOA3, C3, ZBTB7A, INTS10, CCNF, HSPG2, GAPDHS, LIG1, DCX, DVL1, SLC35D1, AGPAT3, RPTOR, NUMA1, SPC25, RAPGEF6, EP300, COPS4, CLOCK, SHC2, ALPL, CMIP, ETFDH, LLGL1, DNAH8, FCHO1, KLKB1, PODXL2, OSCAR, ABCA4, IFI6, ZNF594, DCAF6, TOP1MT, CTSV, NPNT, RELN, RORA, NPHP4, NIPSNAP1, ACTRT3, WDFY1, CAMK1D, ALB, CFAP74, BRCA2, RNF185, SORCS2, TNC, CUL1, MYO5B, TOM1, ITGA3, ZNF484, ASMTL, FOXP2, POMT1, ATP5MC1, ABCB10, EIF2AK1, YBX1, COBL, SERINC5, PRG2, SNTG2, NUMBL, FOXJ2, ENTPD2, CFAP52, ZNF670, POMT2, SLC4A3, USO1, IFT172, NCOR2, ARRB2, SNRNP27, PHC2, ADIPOR1, FOXK2, MYO1F, C8B, SWAP70, WDR64, ANKRD28, KCNN3, TOPBP1, ZNF276, SPTB, SYNGR4, NBPF15, DLD, IFT140, DPY19L3, SERPINA2, WFIKKN1, DSPP, LAP3, CAPN11, SFI1, UBAC2, MIA2, DNASE2B, NR4A3, TAF4, OLFM1, TECTA, MAGI1, ALDOA, ENOX1, IL6, GHRHR, FGFR1, MDM2, RNF187, KIF1A, PIK3R6, COL17A1, ATP1A3, C1QTNF8, LOXHD1, TRPM2, RPH3AL, PAXIP1, PFKFB1, ZNF709, VPS41, MEGF8, MICAL2, SORBS2, NDUFS7, ADD2, KHDC1, HYAL3, SYNE3, AKAP9, COL20A1, HSPBP1, CASQ1, SLCO3A1, KRT85, HEXD, ZNF77, NOMO2, CHD8, CIAPIN1, TBC1D22A, ITGAM, RAI1, CDK15, HOXD11, XCR1, RPS8, PIP5KL1, CBFA2T3, SLC9A8, NPEPL1, TERT, NTMT2, WWC1, HTT, ARPC2, TMEM255B, MED16, FCGR3A, PHKG2, PDE8A, ADGRE2, ERICH1, PARP12, CLSTN2, FAH, MTUS2, FNBP4, GNB3, CELF4, PAEP, ERO1B, KIF5A, GRHL3, NPM2, PHF3, HSD17B7, OGA, AGAP2, PLCB4, HNRNPDL, HOXA9, SERPINA5, NCOA6, MYO9B, SART1, ADGRB1, ADCYAP1R1, PLEKHA2, ELN, OGDHL, VAV2, DAO, CCNB3, IL23R, PREX2, DOCK8, ABCF2, GALNT18, NFE2L1, SLC16A6, GGA2, FKBP15, PTN, TRADD, CDHR2, PROM1, SOX9, BDNF, BMP2K, FRMD1, COL7A1, EBF3, FAM76B, DNAJC11, PHACTR3, USP25, PXDN

Column: pone.0018158.s001.xls-Patient_B_Leuko-Gene
Genes (255): ADAP1, PGAP6, KDELR1, ARHGEF18, TSPAN31, PCSK5, MAMLD1, NES, APBB1, DYNC2H1, SELPLG, PARP1, DYRK2, KLK6, HSPBP1, SEMA4D, CDNF, HAP1, COL22A1, MED12, NKD2, PROM1, GET4, PRKDC, MIA2, RNF213, PKP3, SMUG1, SERPINA5, ADGRB1, SLC18A1, GRIPAP1, IFT172, ZNF276, LPA, DCTN2, GRTP1, CDHR2, NBPF1, TDRD12, PPFIA3, ADD2, GPD1, NBPF10, RBM6, KIF5A, TNRC6A, KRTAP5-4, DNAH1, AVIL, WDR27, RBPJL, CELF4, RNF187, CIAO3, ATP12A, STC2, MAML2, ABCB1, PRG2, RPTOR, ADGRV1, ROBO2, PDE11A, PLA2R1, EEF1B2, NBPF15, ASMTL, MYO1F, BDNF, PHF20, DCAF6, ZFYVE28, TRPM2, SWAP70, ITIH2, HTT, LRRC37B, ALDOA, CAMK1D, NBPF12, MSH3, STK32C, B4GALNT1, ITGAM, TXNDC16, HOXA13, GAK, FOXD4, LOXHD1, NPEPL1, SCARA3, PIP4P2, VAV1, RTN4, SH3BP2, PHKG2, CEP72, NIN, STIP1, GFAP, HOXD11, NBPF14, SLC6A19, AGAP2, SLIT1, KANK4, OTOG, NOTCH1, TEF, FAH, MN1, CDC27, ATP9B, COL17A1, PDGFRB, CARD11, FRMD1, NRN1, MUC5AC, CASQ1, CFAP74, SOAT2, ANAPC7, THOC5, PDE9A, ANTXRL, LLGL1, ANO2, OLFM1, CDC25C, CYP4F8, GLI1, ASGR1, FGFR4, DLD, GP6, KNDC1, CYP27B1, NOP56, LGMN, ZNF594, ENTPD2, PXDN, FGFR1, PLEKHA2, ZNG1A, CRTC1, PHACTR3, MUC3B, NR4A3, SORCS2, CSAD, PAXIP1, TECTA, EIF1, RPL29, ARHGAP45, BCAN, SPEG, CTDSP2, BTNL9, PSME4, PIBF1, DMKN, DLEC1, INSR, NIPSNAP1, OSGIN1, PAPOLG, UNC93A, PIK3R6, C1QTNF1, DSPP, KIF5B, KCNQ2, SLC66A2, EIF2AK1, TRPM4, PLET1, ZBTB7A, ALPL, OLIG2, SAXO6, FZR1, STXBP2, RPS8, ENO1, CST9, CARD14, RARG, PIK3C2A, GNA15, NPNT, CD320, CNOT9, CENPB, CBFA2T3, DNAH8, NAPA, EBF2, MATN1, TTC5, THBS2, KCNN3, OGDHL, NDUFS7, SORBS2, PLCXD1, MUC4, SART1, BMP2K, COL5A1, NIFK, C1QTNF8, RTEL1, CAPN11, SNCAIP, OBSL1, FOXP2, COL6A1, XRCC3, BAIAP3, CYP4F11, CIZ1, OSCAR, CHD7, NUP188, CAMK2B, NUMA1, KDM6B, GPI, CYC1, C3, STKLD1, VIM, NCOR2, ITGB7, HNRNPDL, DST, HOXA9, POU2AF1, IGSF9B, CDS1, EXOSC10, CYP4F12, GLDC, WDR37, MTUS2, MYOM1, TBP, HYAL3, TOX3, TSFM, RHPN1

Column: pone.0018158.s001.xls-Patient_A_Tumor-Gene
Genes (471): SEMA4D, ALDH16A1, STRADA, DCAF6, PRSS38, PCNT, HOXD11, LLGL2, CDC42BPB, ZNF697, RTN1, IFI6, MEF2D, NUP188, STAG3, MUC3B, OSGIN1, MYT1, BAGE, SLIT1, TSNARE1, KRT14, ARHGEF18, ISOC2, MUC5B, NUCB1, NCOR2, CDNF, ROBO2, ZNF554, ITGAM, SFPQ, MYO1F, ITIH2, SATB1, AGAP2, DDIT3, THOC5, CHD7, FGD2, KIR3DL2, RARG, MUC4, TDRD12, SORBS2, IFNG, MYO9B, NOTCH1, POU6F2, KIR3DL3, CFAP70, ERBB3, KIF5A, CASQ1, PKM, TRPM2, TNFSF9, ADGRB1, ZFYVE28, INPP1, LPA, KIF5B, FBN3, NES, ZNF440, OLFM1, EEF1B2, ANKRD11, NOP56, NAPA, ANAPC2, KLKB1, CDC27, ZNF550, ZNF567, ALPL, SORCS2, IQCE, CAMK2B, CACNA2D4, OBP2B, NBPF14, SPI1, KRTAP4-1, SLC9A3, CDC25C, ADD2, CARD14, MED12, HYAL3, NUMBL, FGFR4, SEZ6, STK32C, POLG, ZNF681, PXDN, SELPLG, AAK1, COL5A3, CYP4F12, CASR, TFPT, MLH1, NCAPG2, PAXIP1, NBPF15, TMC6, GTPBP4, ENO3, FGFR1, KRTAP5-2, TRIM67, THBS2, MPG, PHC2, ADSS1, VAV2, BTNL9, ZNF107, ZFAT, KRT2, SLC34A2, ZNF281, OBP2A, KRTAP5-4, PCLO, PARP1, KIR3DL1, DLD, ADGRG5, ANTXRL, DGKD, FAH, OLIG2, NRG2, KRT76, CDK6, AVIL, MUC5AC, CIZ1, ZNF77, KRT35, C3, PRG4, MX2, CDH5, CEP170B, KRT3, ZNF462, PHLDA1, KRTAP5-9, TENT5A, ZNF502, EIF2AK1, HEXD, ADGRV1, ZNF678, SERPINA5, ASPSCR1, ZNF544, PCSK5, HTT, MUC21, BCL6, VWF, MAML3, ZNF253, RGS12, GNA15, CBS, ZNF594, PTN, ZNF614, PRSS22, NCF4, MAN1B1, MAP1LC3A, IDH1, ATP12A, MYOM1, STXBP2, DST, GPD1, RTN4, MEGF6, CYP4F8, OTOF, FOXJ2, ANKFY1, MLLT3, SEZ6L, POMT1, CYC1, DNAH8, WWC1, KRTAP5-10, GPI, CENPB, TSPAN8, RPTOR, ZNF260, PHC1, BHMT2, IQSEC3, HAP1, CBFA2T3, CAMK1D, ARID1A, DISP3, WFIKKN2, CIMAP1D, LANCL2, MARCHF9, RBPJL, STAP2, TCF25, PAEP, ZNF208, KANK4, PAQR5, KRT1, ZNF79, RPS6KA2, SEC61G, NIFK, MAPK8IP3, ZFR2, GRIPAP1, ATP23, XRCC3, CSAD, RAB40B, ADCYAP1R1, EVC, PDE9A, FUT3, H1-8, DNAH1, CDHR2, PRG2, DUS3L, KCNN3, ENTPD2, GIGYF2, C6orf118, NIPSNAP1, PTPRN2, GLDC, UBAC2, INSR, MTRF1, AFAP1L2, UPK2, ATXN3, SNCAIP, AGO2, KRT9, LGMN, TUBGCP2, TTC3, KRTAP5-3, KRTAP6-3, ZNF157, IGFBP1, DVL1, ABCB5, CDS1, MSH3, SLC43A2, ATCAY, GP6, RAB11FIP3, CDH4, CARD11, NDUFS7, HNRNPD, ACTR3, HSPBP1, IFNAR1, LOXHD1, GOLGA6B, DYNC2H1, PKN1, CYP27B1, GRHL3, CABP5, FRMD1, TOX3, NUCLEOLIN, CIAPIN1, PRKCZ, ZSCAN31, ATP11A, RBAK, KAT6A, SHANK3, ZNF84, PRKDC, MICALL2, RIOK2, COL18A1, FZR1, DNAJC11, GRTP1, ANKLE2, COQ8A, ZSCAN12, CYP4F11, BMP2K, MED15, PAPOLG, ABCA7, MIA2, GFPT2, KCNQ2, TERT, GLI1, TG, SEMA3G, ENO1, IKZF5, PRKAR1B, PRRC2C, KNDC1, SHC2, RTEL1, FOXD4, RIPOR3, STKLD1, OSCAR, BCAN, SNRPC, SOX2, SOAT2, NIN, RPH3AL, DCTN2, KRT5, SCNN1D, ZC3HAV1, PRDM16, FLT3LG, C1QTNF8, NPNT, CHRNA4, EGFR, TPRX1, RALGAPB, TSFM, DACH1, AUTS2, KCNMB4, PROM1, INF2, AXIN2, MDM2, NPEPL1, VAV1, GFAP, ZNF525, NBPF10, NLRC5, LAMA5, PDGFRB, RPL6, ZNF304, SND1, CALD1, DSPP, ZNF709, TOP1MT, PHKG2, ZNF625, DMKN, ZNF676, SRSF4, ARHGAP8, STIP1, UMODL1, RGS6, CIAO3, SCAF4, SOX9, PSME4, DEAF1, DOHH, SLC12A7, UBAC1, ATM, SMOC2, RNF213, NIT2, BDNF, HOXA9, NKTR, RPS8, MYT1L, GET4, TCERG1, ZNF573, SUN3, RPS2, COL11A2, MED16, ZNF283, KRT77, WDR27, CEP72, DSCAM, ZNF30, GAK, ADCY1, ULK1, PLET1, SWAP70, SAXO6, KRTAP4-3, KRTAP5-7, OTOG, ALDOA, CD320, DLEC1, ZNG1A, LRP1, TP73, PHF20, ZNF26, COL6A1, NUMA1, AGXT, NRN1, RASA3, SMUG1, NR4A3, YEATS4, RBM6, ZNF324, AKT1, B4GALNT1, POLN, RAI1, ANO7, AGPAT3, TXNDC16, SLC66A2, FOXP2, CST9, TOR1AIP2, LPCAT1, CFAP74, ATP9B, LYPD5, TNNT3, ZNF433, ABCA2, ING4, LLGL1, TTC5, TIMM44, KRTAP5-6, APBB1, WDR37, IVL, SART1, NCOA6, TMEM255B, ITGB7, CACNA1I, ZNF276, PIBF1

Column: pone.0018158.s001.xls-Patient_B_Tumor-Gene
Genes (363): ANKRD11, CIZ1, OS9, CENPB, NUMA1, BDNF, DLEC1, VAV1, KIF5B, SMUG1, SIN3B, UNC93A, HYAL3, ME3, RIOK2, LCN12, DYNC2H1, NR4A3, SORBS2, GLDC, MYO5C, SOX21, OLIG2, BPIFC, NOTCH1, B4GALNT1, TCHH, VAV2, TOB1, ZNF30, YBX1, CTDSP2, ZFR2, DNAH1, SEMA3G, XRCC3, MLLT3, TEAD2, RRBP1, SEZ6L, CCN2, PPIL4, ELAVL3, PROM1, TGFBRAP1, FGFR1, DMKN, EIF3K, NBPF15, SLC2A11, COL22A1, ITGB7, USP15, MARCHF9, PRG2, TESMIN, PTPRN2, MIA2, NPHP4, PRKDC, MTRF1, NUP107, STX12, PHACTR1, OTOG, ZBTB46, WSB2, OSGIN1, STIP1, NRN1, ZNF324, PHACTR3, FAH, RPS8, ABCB1, PHF3, LANCL2, SOAT2, RHPN1, DVL1, CTAGE6, NBPF10, TNS1, FZR1, PDE9A, SHC2, NPNT, CDK4, ATM, UBAC1, NRG2, OBSL1, CCDC197, CPM, ZNF566, SF3B3, ASGR1, TTC5, CRMP1, COL6A3, ARHGEF18, BCAN, ADGRB1, SCN5A, CASQ1, LOXHD1, ATP23, POMT1, KDM6B, DCAF6, SPEG, ENTPD2, PTN, ATP12A, ATP11A, CLIC5, PPM1H, MUC3B, PARP1, INPP1, CDNF, MICALL2, KANK4, DNAH8, CAMK2B, RTEL1, HTT, CSF2RA, NIN, TMEM255B, NKD2, ASIC5, GNB4, OLFM1, CIMAP1D, MYOM3, TTC3, PLEKHA2, TTLL2, OGDHL, PXDN, ZNF568, SLC6A19, SYNE3, COL6A1, MTUS2, PCSK5, BMP2K, ZBTB7A, NOC4L, TUBGCP3, CDK6, EGFR, DGKD, PSME4, CYP4F8, KIF5A, PAPOLG, MUC5AC, CALB2, MAP1LC3A, SFPQ, PIBF1, ING4, HOXD13, CSAD, IDH1, EPHB6, TBC1D10B, PLET1, INSR, TOP1MT, TNS4, MYO1F, EPB41, ADCY1, CDH15, RBM6, ADD2, PHKG2, CIAPIN1, BTNL9, THOC5, TSFM, KCNN3, ENO1, MUC6, CIAO3, ZFP82, PDGFRB, ADCYAP1R1, DYRK2, APBB1, GPD2, IL6, TBP, MYT1, CPAMD8, MAMLD1, SLC35E3, ALPL, RIPOR3, CARD11, ZNG1A, ARHGAP45, DCTN2, EIF2AK1, DCAKD, CHD7, NDUFS7, ARHGAP40, AGAP2, SH3BP2, PRPF6, NKTR, HOXA9, LRRC37B, MATN1, CFAP74, FGFR4, SIGLEC5, CDC25C, IQCE, SORCS2, TBCD, ZNF709, PDE6B, RBAK, CYP4F12, C3, DNMT3L, BOK, DST, RTN4, GAK, DTX3, ACOT11, CACNG1, RNF187, LPA, C1QTNF8, SERPINA5, GNA15, NES, HNRNPD, HNRNPA0, TOR1AIP2, ANAPC2, MSH2, LRP1, PIK3R6, SLC4A3, ADGRV1, CBFA2T3, SBF2, GRTP1, SFTPB, DLD, NOP56, SAXO6, AVIL, MFGE8, GLI1, ANAPC7, CASP8, SOX9, SEC63, KCNQ1, ZKSCAN1, CDC27, DYSF, STKLD1, INPP5A, NPEPL1, ZNF71, ANO2, DCX, ROBO2, HSPBP1, RPS2, PKM, MDM2, MLH1, AQP7, ZNF594, HOXC4, CALN1, ITGAM, SLC22A11, NBPF1, PIP4P2, LGMN, RNF213, NIFK, ASGR2, CYC1, CDHR2, CAPN11, FOXP2, RPL5, IFT172, RPS6KA2, ASMTL, NUP188, PHF20, MSH3, FRMD1, SLIT1, NIT2, CELF4, ALDOA, UPK2, CD320, KCP, METTL1, HOXD11, IL27, BAGE, CDH5, GADL1, RBPJL, IQCH, LPCAT1, POU2AF1, SARS2, GFAP, SOX2, LLGL1, DPPA4, PDE11A, EPB41L1, COL17A1, SWAP70, KCNQ2, DNAH17, SLC66A2, AKIRIN1, HHATL, CYP4F11, DSPP, EBF2, SART1, NBPF14, GPD1, MYBPC3, STXBP2, TDRD12, PAXIP1, NIPSNAP1, CST9, ZNF462, IGF2BP1, FOXD4, PTK6, SMOC2, YWHAZ, BRSK2, ZAN, GPI, SNRPC, CAMK1D, IL9R, GRIPAP1

Column: pone.0018158.s001.xls-SNP_Summary-Gene
Genes (923): CCN2, F7, GNA15, NUCB1, PLET1, RPS6KA2, CRMP1, FCHO1, ASMTL, STC2, FGD2, HOXA11, PGAP6, CCNB3, ZFYVE28, SI, IQCH, NBPF10, TEAD2, ADCYAP1R1, SMOC2, CNOT9, CABP5, MAPK12, CDC42BPB, CD79A, NFE2L1, ATCAY, RTN4, OTOG, RPS2, BAD, SYDE1, LIG1, H1-8, EP300, ADGRE1, GOLGA6B, VAV2, ITGB7, RNF213, MPDZ, IL6, RBM20, GP6, KCNN3, CHID1, ZNF681, TTC3, KLK6, MFN2, KRT5, VIM, MYH11, ERO1B, ZNF496, ZNF157, PPM1H, DOHH, ZSCAN12, ZNF208, STKLD1, RALGAPB, SLC39A11, MGST2, GRIPAP1, TSNARE1, KRT85, SERINC5, CCNF, SWAP70, OLIG2, FGFR1, SFPQ, RBM6, ZAN, MCMBP, AQP7, BCAN, TOR1AIP2, TRPM2, HTT, GALNT18, KLKB1, SORCS2, GAPDHS, NFASC, IVL, CMIP, MYBPC3, TTC5, EP400, ZNF430, PLA2R1, TDRD12, B4GALNT1, ZC3HAV1, ARID1B, OTOF, ENO1, PAXIP1, SRRM4, BRSK2, LAMA5, DCAF12, PIP4P2, IL10RB, CLIC5, LANCL2, NCOA6, ITGAE, MFGE8, IGF2BP1, BMP1, CENPB, COL18A1, MYT1, DYNC2H1, YEATS4, ZNF253, MARCHF9, NIN, MYO9B, CYP4Z1, PLEKHA2, BMP2K, TOX3, TMEM63A, GLYCTK, TSPAN8, PRKDC, ARHGAP45, CBS, ATP5MC1, NEDD4, ADIPOR1, KRT35, SERPINA5, ZNF276, KIF13A, KRT1, BCL6, FOXD4, IFT172, PROM1, DNAH17, FAH, SRSF4, CCDC197, ZFHX2, KRT9, ACTRT3, PTPRN2, TNC, IQCE, ADGRA1, EXOC3L4, USO1, PHC2, ZFP82, POMT2, NUCLEOLIN, UMODL1, ZNF678, FLT3LG, ECT2, DEAF1, SHC2, SLC22A11, LLGL2, GFPT2, DOCK7, ARHGEF18, SPI1, USP25, TNFSF9, KRT76, GNB4, ATP23, RIPOR3, PHF20, KANK4, PRKAR1B, CDR2L, C6orf118, PKN1, CAMK1D, ATP11A, EXOSC10, KIF5B, GET4, XCR1, COL6A3, NBPF15, SULT2A1, SFTPB, CHRNA4, TESMIN, PRRC2C, RNF185, ANO7, PRKG2, TMOD4, KRTAP4-3, PODXL2, ZNF554, KRT77, KDELR1, ANKRD11, CDH4, DVL1, PHACTR1, ZNF670, ZNF568, ATP12A, ABCA2, MAGI1, SOX2, POMT1, MYOM3, MUC21, ZNF281, RPH3AL, SATB1, DOCK8, UBTF, ZNF697, ZKSCAN1, GRHL3, MAPK8IP3, NTMT2, SPC25, INPP1, LLGL1, IFNG, ZNF304, SCARA3, ARFGEF2, STAB2, ZFAT, SEZ6, CASP8, TCERG1, CAPG, EMC3, DYSF, NBPF14, CYP4F8, RNF187, SFI1, LTA4H, EPHB6, GLI1, ANKFY1, EIF2AK1, KCNQ4, SLC34A2, NRN1, RAPGEF2, SEC61G, SPEG, UCHL5, CLOCK, PAEP, ATM, KRTAP5-11, HSPG2, TRIM67, ACOT11, PCLO, TP53BP1, NPEPL1, LCN6, GTPBP4, KIF5A, PRSS22, HIP1, CDNF, C8B, KCNMB4, DLEC1, FYCO1, RELN, KIR3DL2, CARD14, CHD7, ANTXRL, ZFR2, ZNF625, ZNF12, ALB, ZNF440, STX12, ING1, DYRK2, MIA2, DISP3, TOP1MT, MUC5AC, PKM, CD320, NAPA, ZNF506, WSB2, ADGRG5, TCEA3, CIAO1, ANKS1B, CYP27B1, RAB40B, IL9R, ABCB5, GFAP, RIOK2, C3, GPI, GNG4, PIK3R6, ZNF502, PDE6B, DAO, FBN3, DUS3L, C1QTNF8, ERBB3, CDK4, NOTCH1, SLC6A3, CEP170B, ACAA1, PCNT, PTN, CASR, TOM1, SORBS2, TUBGCP3, ITGAM, SLC18A1, ANO2, MUC7, SYNGR4, ZZEF1, INPP5A, FKBP15, TAF4, DSC2, ANKLE2, TECTA, UPK2, ZNF561, PDE9A, IFT122, RAI1, TFPT, OBP2A, MAML2, PLXNB1, CYP4F12, INTS10, DNMT3L, HSD17B7, BCAR1, PAPOLG, OGA, MAN1B1, NOC4L, GNB3, CELF4, KDM6B, DPY19L3, TNNT3, RPL29, PRPF6, MYO1F, PRG2, DCAF6, PHC1, FAM194C, NBPF11, COL20A1, SLC35E3, NOMO2, KIR3DL1, SCN8A, NLRC5, ZNF84, YBX1, PPIL3, SIN3B, SOAT2, MATN1, AAK1, ZNF107, PXDN, NR4A3, ZNF462, CRTC1, TNS4, TCHH, TG, MYT1L, YWHAZ, ISOC2, SEMA4D, CACNG1, IGSF9B, SART1, NUMA1, SUN3, CDC27, PHLDA1, NIT2, NUP188, TNRC6B, KRT2, KRTAP5-6, CAPN11, EIF1, OBP2B, SHANK3, ZNF26, MUC5B, TNRC6A, SAXO6, ZNF469, CST9, MROH8, ZNF77, ZNF324, ZNF471, CPAMD8, POLG, NBPF12, PCSK5, SIGLEC5, SLC66A2, PPFIA3, TCF25, AGPAT3, HEXD, NUP107, RORA, KRTAP5-9, INF2, OS9, PDE8A, TPRX1, PSME4, ITGA8, TMEM255B, ZNG1A, SOX9, KRTAP6-3, RTN1, ZNF260, ZNF614, CSAD, SLC5A6, MICAL2, HNRNPDL, TFRC, MTUS2, SOX21, CTDSP2, NIFK, COL22A1, UBAP2L, PYCR3, ALLC, BDNF, WFIKKN2, ZNF594, NPHP4, NUDT15, TEF, MPG, COBL, TGFBRAP1, SLC35D1, CIZ1, ASGR1, CPM, HNRNPA0, DDIT3, WFIKKN1, PIK3C2A, FKBP6, TBC1D10B, MUC4, ZNF709, SLC9A8, SCN5A, FRMD1, TSPAN31, PHACTR3, RTEL1, TRPM4, CALN1, TNS1, NCAPG2, IKZF5, ETFDH, NKTR, DNAJC11, KRTAP5-2, HSPBP1, MTRF1, PHKG2, CHD8, TBP, FOXK2, TOPBP1, CALB2, ULK1, SLC43A2, IFNAR1, WWC1, KRTAP5-7, CSF2RA, CDK5RAP1, PDAP1, NDUFS7, ARHGAP8, MAPK15, AGAP2, LAMA2, UBE2G2, ARRB2, ROBO2, LRRC37B, IL27, ELMO1, CACNA1I, TERT, CTSV, SNX8, MN1, LCN12, MED15, CASQ1, GON4L, ZNF433, AKT1, IFI6, PKP3, POU6F2, RBPJL, DNMBP, USP42, AGO2, CCDC174, GIGYF2, ZNF567, SARS2, ARHGEF11, TUBGCP2, KRTAP5-3, MED12, ALPL, KNDC1, COL5A1, SELPLG, AKIRIN1, DSCAM, NES, MYO5C, LAP3, ADGRV1, IDH1, MSH3, SF3B3, KCNQ2, MLLT3, LOXHD1, SLC6A19, FCGR3A, GPD1, ENO3, PLCB4, HAP1, COL11A2, MEGF8, NPM2, FOXJ2, COQ8A, POLN, HHATL, MUC6, PHF3, RBAK, CYP4F11, STIP1, CTAGE1, RGS6, GRTP1, BOK, ARID1A, OSCAR, EFR3B, FOXP2, ADGRB1, CIAPIN1, THBS2, ASIC5, JKAMP, CDK6, TEP1, PBX4, LPCAT1, PAQR5, SH3TC2, BTNL9, IFT140, ARPC2, TP73, KIF1A, MASTL, DCX, NKD2, PIBF1, ZNF177, BAGE, TMEM208, DISC1, AGFG2, COL7A1, USP15, ME3, CFAP52, ITK, NUDT9, EEF1B2, HOXD13, RRBP1, DLD, ABCF2, CD4, WDR27, ARMC3, KRTAP4-1, PIGR, PDE11A, LPA, ING4, DCTN2, CIMAP1D, CFAP70, RAPGEF6, HOXA9, CYC1, ELN, LRP1, MUC3B, ZNF30, F5, ENTPD2, ALDOA, CDHR2, KAT6A, FGFR4, DCBLD1, CUX2, SEZ6L, OSGIN1, INSR, NPNT, STAP2, IL23R, ZNF71, CFAP58, EPB41, SYNE3, ANAPC7, PRDM16, GLDC, TTYH3, FNBP4, MICALL2, FZR1, VPS41, MRRF, SEC63, STXBP2, THOP1, HOXA13, CEP72, PARP1, ABCA7, GAPVD1, KHDC1, ASPSCR1, PRKCZ, CUL1, SYNGAP1, SH3RF2, BRCA2, PFKFB1, ITIH2, EIF3K, AKAP9, LGMN, FRYL, CLSTN2, WDR64, NCOA3, PIP5KL1, CAPN10, KRT3, COL6A1, EBF3, NBPF1, ACTR3, AMOT, OBSL1, ABCA4, PTK6, SLC9A3, AGXT, THOC5, ALDH16A1, MYH14, ATP1A3, ZNF546, ASGR2, SNCAIP, TTLL2, STAG3, EGFR, DOCK11, MDM2, SNRPC, CDC25C, DIPK1A, DCAKD, UBA3, NCF4, POU2AF1, RGS12, SNTG2, SLIT1, MAP1LC3A, ANAPC2, SCAF4, PRSS38, FGF12, MAML3, BAIAP3, RPL6, ZNF484, PPIL4, TXNDC16, METTL1, WDFY1, FUT3, RPL5, DNAH8, NUMBL, PRG4, FAM199X, ADAP1, PDGFRB, BPIFC, NRG2, SCNN1D, CFAP74, TBCD, SLCO3A1, SERPINA2, VAT1, ARHGAP40, PRIM2, ERICH1, BHMT2, DNAH1, SLC12A7, SIRPA, RPS8, AUTS2, ZNF573, PREX2, UNC93A, MEGF6, UBXN4, WDR37, ZNF34, CDS1, FAM76B, VWF, ZBTB46, DNMT1, TOB1, KRT14, OGDHL, COL5A3, DNASE2B, AXIN2, RASA3, TSFM, HNRNPD, KCP, EBF2, SMUG1, DTX3, TENT5A, MAMLD1, GHRHR, TIMM44, CDH15, MLH1, MSH2, DMKN, CAMK2B, DSPP, PHGDH, ABCB10, VAV1, SATB2, ADAMTSL4, UBAC1, EPB41L1, DGKD, ZSCAN31, ZNF544, ATP9B, ADD2, KRTAP5-10, NCOR2, FXR2, MX2, SBF2, CACNA2D4, KCNQ1, RARG, TBC1D22A, DPPA4, IGFBP1, COPS4, STRADA, KIR3DL3, MEF2D, CIAO3, ZNF566, ZNF283, APBB1, ZNF676, PLCXD1, GADL1, IQSEC3, RAB11FIP3, EVC, PARP12, RHPN1, CDK15, ENOX1, CREB3L3, ANKRD28, POLR3E, PDPK1, SH3BP2, HYAL3, SLC16A6, LYPD5, DIP2C, ITGA3, NOP56, TMC6, PFKFB3, OFD1, ZNF79, CCL17, SPTB, GPD2, GAK, CC2D1B, ADGRE2, LRCH1, STK32C, ADSS1, CPNE7, OLFM1, MED16, ZBTB7A, HOXD11, HMCN2, GGA2, SEMA3G, CTAGE6, SRP14, IQGAP3, SND1, CALD1, AFAP1L2, NDC1, SLC4A3, MYO5B, ZNF550, TRADD, UBAC2, RPTOR, CLEC4F, SNRNP27, XRCC3, MYOM1, KRTAP5-4, ADCY1, CDH5, DACH1, ATXN3, DST, ABCB1, SLA2, CBFA2T3, NIPSNAP1, ELAVL3, ZNF525, SLC2A11, RPS13, C1QTNF1, AVIL, ZYG11B, CARD11, COL17A1, HOXC4
